Paper: PMC9471185
Gene lists read by software from the paper's tables and supplementary files (Rummagene). Names were converted to human gene symbols, whatever the organism studied; row order is not kept.

Column: mmc1.xlsx-Sheet1-Supplementary_Table_1_Gene_list_tested_in_F1CDx_and_NCC_Oncopanel
Genes (335): CDKN2A, NFKBIA, FGFR4, MAP2K1, KRAS, TERT, RAD52, CDC73, IDH1, IGF1R, FGFR1, IGF2, MAP2K2, PARP3, CDKN1A, SMAD4, EED, STAG2, PPARG, TSC2, IKBKE, INPP4B, ARAF, FANCG, PDGFRA, PIM1, LYN, FH, NT5C2, EMSY, PBRM1, FGF10, PDGFRB, FGF4, NRG1, RAD21, DNMT3A, QKI, SPEN, GNAQ, SMARCA4, FLT3, MSH3, IKZF1, CD79B, FGF12, BCL2, BTG2, CD79A, PDCD1, RAD51B, SMAD2, SDHB, PIK3CA, CD274, CSF3R, ALOX12B, SOCS1, FGF23, EZR, MCL1, CARD11, GNA11, MSH2, AXL, ALK, PRKN, LTK, AKT1, SOX2, CEBPA, IRF4, PPP2R1A, CTNNA1, TNFRSF14, FGF19, APC, MUTYH, RAD51, TET2, ASXL1, KMT2D, GABRA6, GID4, BRCA2, WT1, NSD2, MYB, TMPRSS2, PIK3CB, MTAP, NUTM1, STAT3, EWSR1, HDAC1, RAC2, PDCD1LG2, REL, TBX3, CXCR4, FGF6, RET, U2AF1, MRE11, CUL3, STK11, PDK1, NOTCH3, ATRX, MEF2B, MAP3K4, PRKAR1A, GSK3B, MST1R, FLCN, AMER1, TGFBR2, DDR2, RAD54L, HNF1A, GNA13, KDM5A, SDC4, ROS1, SRC, ACTN4, KDR, AKT3, SDHA, SETD2, MEN1, NRAS, BTK, H3-3A, TIPARP, JUN, MERTK, FUBP1, CDK12, FBXW7, CDKN1B, FANCC, EGFR, SDHC, MYD88, ARID2, CIC, PTEN, MKNK1, GATA3, CSF1R, CDH1, ESR1, NOTCH1, TP53, GATA4, ENO1, HGF, PALB2, SYK, SMO, SGK1, TSC1, PMS2, NTRK2, DIS3, XPO1, CD22, ZNF703, RICTOR, MLH1, IL7R, GRM3, AXIN1, RAC1, ERBB4, CCNE1, TYRO3, RBM10, CDKN2C, KMT2A, BRIP1, CBFB, ID3, FOXL2, SETBP1, MAP3K1, PIK3R1, AR, NSD3, FGFR3, KDM6A, MTOR, MYCL, SDHD, IRF2, MSH6, MPL, ARFRP1, NBN, TNFAIP3, ZNF217, XRCC2, CREBBP, RAD51C, EPHB4, RARA, PRDM1, BCL2L1, SNCAIP, CTNNB1, CASP8, NTRK3, RB1, ERG, CCND3, NFE2L2, FAS, ATM, CCND2, ARID1A, AKT2, MAP3K13, CDK8, NF1, JAK2, MDM2, MITF, NOTCH2, BCR, AURKA, BCL6, CDK6, EP300, RAD51D, KEL, CTCF, PIK3C2B, GATA6, ATR, PIK3R2, FGF14, MED12, VEGFA, FLT1, ETV5, RAF1, KIT, RSPO2, GNAS, BAP1, PTCH1, FANCA, ETV4, NPM1, POLE, IRS2, HSD3B1, P2RY8, SOX9, FGF3, HRAS, MDM4, CRKL, VHL, MAF, NKX2-1, RNF43, MYCN, CUL4A, KEAP1, DOT1L, TEK, BCOR, SF3B1, FGFR2, RPTOR, CD74, BCL2L11, TENT5C, ERBB2, CDKN2B, CHEK1, DAXX, NTRK1, BRAF, ABL1, MAP2K4, CBL, PTPRO, PTPN11, ERBB3, DDR1, SPOP, JAK3, MAPK1, EZH2, PIK3C2G, ERCC4, RHOA, BCORL1, ERRFI1, EPHB1, SMARCB1, ETV6, MYC, PRKCI, CD70, PAX5, JAK1, CYP17A1, NF2, KDM5C, BCL2L2, CALR, BRCA1, EPHA3, POLD1, BARD1, PPP2R2A, BTG1, CHEK2, CDK4, BRD4, FANCL, IDH2, SUFU, PARP2, MET, ACVR1B, AURKB, KLHL6, PARP1, CCND1, SLC34A2
